Source: Rummagene, which extracts columns of genes from supplementary tables. Genes are given as human symbols even where the study used another organism, and not in the table's order.

Genes (138): ACTL6A, ACTN1, ACTN4, ADNP, ANKFY1, ATP8B2, AZGP1, BCLAF1, BLOC1S2, C12orf57, CALML5, CAPZA1, CASP14, CBX1, CBX3, CCAR1, CERKL, CHD4, CIAO1, CIRBP, CLNS1A, CLTC, COPRS, COPS2, COPS3, COPS4, COPS5, COPS6, COPS7B, COPS8, COPS9, CUL2, DCD, DDB1, DNAJA2, DYNLL2, EEF1B2, EEF1G, EIF5A, ELOB, ELOC, ERH, FGF2, FLNA, FLNC, GAS2, GEMIN2, GEMIN4, GID8, GPBP1, GPS1, HDAC1, HDAC2, HNRNPH1, HNRNPH2, HNRNPK, HSP90AB1, HSPA1A, HSPD1, HUWE1, IPO7, JMJD1C, KPNB1, LANCL1, LGALS1, LMNA, LSM2, LSM3, LSM8, MAP1B, MATR3, MID2, MYCBP, OSGEP, OTUD4, P2RX5, P3H2, P4HB, PFKL, PFKP, PPM1B, PPP6C, PRAME, PRMT5, PTGES3, RBBP4, RBBP7, RBX1, RCC1, RCOR1, RFX7, RNF7, RPS3, RUVBL1, RUVBL2, S100A8, SEC13, SEC23A, SF3B3, SKIC8, SNRPD1, SNRPD2, SNRPD3, SPINDOC, SPTAN1, SPTBN1, SRP14, STK38, STRAP, SUMO1, TBL1XR1, THRAP3, TJAP1, TPP2, TRIM21, TRIM28, TUBA1C, TUBA4A, TUBB, TUBB3, TUBB4A, TUBB6, TUBB8, TXN, TXNL4A, UBE2I, UTP4, VAT1, WDR26, WDR5, WDR77, YWHAG, YWHAH, YWHAQ, YWHAZ, ZNF439, ZNF518B, ZNF532
Column: 41388_2023_2887_MOESM8_ESM.xlsx-Supp_Table_5_Proteomics_PRAME-Gene_names

Genes (1068): AAK1, ABCB6, ABCD2, ABCD3, ABCE1, ABCF1, ACAA1, ACACA, ACACB, ACAD9, ACADM, ACADS, ACAT1, ACBD3, ACLY, ACOT1, ACOT7, ACOT9, ACSL1, ACSL3, ACSL4, ACTG1, ACTN1, ACTN4, ACY1, ADAR, ADH5, ADNP, ADRM1, AGFG1, AGO1, AGPS, AHCY, AHSA1, AIFM1, AIMP1, AIMP2, AIP, AKAP1, ALDH18A1, ALDOA, ALDOC, ALYREF, AMOT, ANXA1, ANXA11, ANXA2, ANXA4, ANXA5, ANXA6, ANXA7, AP1G1, AP1M1, AP2A1, AP2B1, AP2M1, AP2S1, AP3D1, APC2, APEH, APEX1, API5, APMAP, APOE, APOO, ARCN1, ARF1, ARF4, ARF5, ARF6, ARL1, ARL3, ARL6IP5, ARL8A, ARMC9, ARNT2, ARPC2, ARPC3, ARPC4, ASAH1, ASNS, ASPH, ASPM, ASXL2, ATE1, ATOH1, ATP5MG, ATP5MK, ATP5PD, ATP5PO, ATRIP, ATXN10, ATXN2, ATXN3, AUP1, AZGP1, BAG2, BAG3, BAG6, BAK1, BAP1, BAX, BAZ1B, BCAP31, BCAS2, BCCIP, BDH2, BECN2, BICD2, BLMH, BLVRB, BOLA2, BOP1, BPHL, BPNT1, BPTF, BTAF1, BUB3, BZW1, BZW2, C1QBP, C6orf58, CALD1, CALM3, CALR, CALU, CAND1, CAP1, CAP2, CAPG, CAPZB, CARF, CARM1, CAV1, CBR1, CBS, CBX3, CBX5, CCAR2, CCN1, CCN6, CCT6A, CD2AP, CD36, CD44, CD59, CD63, CD81, CDC37, CDC42, CDC42BPB, CDC5L, CDK1, CDK15, CDK18, CDK2, CDK5, CDSN, CDV3, CEBPZ, CENPF, CERS2, CHD4, CHD8, CILP, CIRBP, CKAP4, CKAP5, CLIC1, CLIC4, CLINT1, CLPB, CLPX, CMC1, CMC2, CNBP, CNN3, CNPY2, COIL, COPA, COPB1, COPB2, COPG1, COPS4, COPS5, COPS6, COPS7A, COPS7B, COPS8, COQ9, COTL1, COX17, COX5B, CPAP, CPNE1, CPNE3, CPSF1, CPSF6, CPSF7, CPT1A, CPT1C, CPVL, CROCC, CRTAP, CRYAB, CSDE1, CSE1L, CSK, CSN2, CSN3, CSNK2B, CSRP1, CSRP2, CSTF2, CTBP1, CTBP2, CUL1, CUL2, CUL3, CUL4A, CUL4B, CUTA, CWF19L1, CYB5B, CYCS, CYLD, DAB2, DBNL, DCD, DCP1A, DCTN1, DCTN2, DCUN1D5, DCXR, DDAH1, DDAH2, DDB1, DDOST, DDX1, DDX17, DDX18, DDX20, DDX21, DDX23, DDX27, DDX3X, DDX42, DDX5, DDX50, DDX54, DDX6, DECR1, DEK, DENR, DFFA, DHCR7, DHX15, DHX16, DHX29, DHX30, DHX9, DIS3, DKC1, DLD, DNM1L, DNM2, DNPEP, DPM1, DPP3, DPP7, DR1, DRG1, DSC1, DSG1, DTD1, DUT, DVL2, DVL3, EBP, ECH1, ECI1, ECI2, EDC3, EDC4, EDF1, EEA1, EEF1B2, EEF1D, EEF1G, EEF2, EFHD1, EFHD2, EGLN1, EHBP1, EHD1, EID3, EIF1, EIF2D, EIF3A, EIF3B, EIF3C, EIF3D, EIF3E, EIF3F, EIF3G, EIF3I, EIF3J, EIF3K, EIF3L, EIF3M, ELAVL1, ELOB, ELOC, EMD, ENAH, EPHA2, EPS15, ERAL1, ERBIN, ERH, ERO1A, ERP29, ERP44, ESYT1, ETFA, ETFB, EWSR1, FABP5, FAS, FDPS, FEN1, FHL1, FIS1, FKBP2, FKBP3, FKBP4, FKBP5, FKBP8, FLII, FLNA, FLNB, FLNC, FLOT1, FLOT2, FMR1, FRAS1, FSCN1, FUBP1, FUBP3, FUS, FXR1, FXR2, G3BP1, G3BP2, G6PD, GAA, GALK1, GALM, GANAB, GAR1, GATD3, GCN1, GFPT1, GGCT, GGH, GINS3, GIT1, GLMN, GLOD4, GNA13, GNAI1, GNAI2, GNAI3, GNL3, GNS, GPD2, GPX4, GRB2, GRHPR, GRWD1, GSDMA, GSDME, GSTM3, GSTO1, GSTP1, GTF2I, GULP1, GYS1, H1-10, H2AZ2, HACD3, HADHA, HADHB, HAT1, HBS1L, HCCS, HCFC1, HDAC1, HDAC2, HDGF, HDHD5, HES4, HEXA, HEXB, HGS, HIBCH, HIC2, HINT1, HK1, HK2, HMGB1, HMGB2, HMGN2, HNRNPC, HNRNPD, HNRNPF, HNRNPK, HNRNPL, HNRNPM, HNRNPR, HNRNPU, HSD17B10, HSDL2, HSF1, HSPA9, HSPB1, HUWE1, HYOU1, ICAM1, IDH3A, IDH3B, IDI1, IFRD2, IGF2R, IKBIP, IKZF3, ILF2, ILF3, ILKAP, IMPA1, INTS11, IPO4, IPO5, IPO7, IPO9, IST1, ISYNA1, ITPR2, ITPRID2, IVD, IWS1, KHSRP, KIF2A, KIF5B, KIFBP, KNL1, KPNB1, KRI1, KRR1, KTN1, LAMP1, LAMP2, LARP1, LAS1L, LASP1, LBR, LCN1, LDAH, LDHA, LDHB, LEPR, LETM1, LIMA1, LIMD1, LMAN1, LMAN2, LMNA, LMNB1, LMNB2, LPP, LSM3, LUC7L, LUZP1, LXN, LYAR, LYN, MACF1, MAIP1, MAP1B, MAP1S, MAP2, MAP4, MARK2, MAT2B, MATR3, MAVS, MBOAT7, MCAM, MCCC1, MCCC2, MCM2, MCM3, MCM4, MCM5, MCM6, MCM7, MCMBP, MDC1, MDN1, MED31, MEMO1, MET, MFN1, MGME1, MGST1, MGST2, MGST3, MIF, MLEC, MMAB, MOGS, MPRIP, MRE11, MRTO4, MSH2, MSI2, MT-ATP6, MT-CO2, MT-CYB, MTA2, MTAP, MTCH2, MTCL1, MTDH, MTHFS, MTOR, MTPN, MTREX, MTX1, MTX2, MTX3, MYADM, MYDGF, MYH10, MYH14, MYH9, MYL6, MYO1B, MYO1C, MYO1D, MYOF, NAA15, NACA, NAGA, NAMPT, NASP, NAT10, NBN, NCEH1, NEDD8, NELFA, NELFB, NFIB, NFKBIB, NHP2, NIPBL, NIT2, NLE1, NMD3, NME1, NME2, NMT1, NOC2L, NOC4L, NOL11, NOL6, NOLC1, NOMO1, NONO, NOP16, NOP2, NOP56, NOP58, NPC2, NPLOC4, NPM1, NQO1, NSA2, NSD2, NSD3, NSF, NSUN2, NUAK2, NUCB1, NUCKS1, NUDC, NUDT21, NUDT4, NUDT5, NUFIP2, NUMA1, NUP37, NUP62, NUP88, NUP93, NUTF2, NWD2, OAT, OCRL, OLA1, ONECUT1, OPA1, OTUB1, OTUD4, OXSR1, P4HA1, P4HB, PA2G4, PABPC1, PABPC4, PABPN1, PAFAH1B1, PAK2, PALLD, PALM2AKAP2, PANK4, PARD3, PARK7, PARP1, PARVA, PAWR, PCBP1, PCBP2, PCCA, PCCB, PCM1, PCNA, PCNP, PDCD11, PDCD4, PDCD6, PDIA3, PDIA4, PDIA6, PDS5A, PDS5B, PDZD2, PEA15, PEBP1, PELP1, PEPD, PFDN1, PFDN2, PFDN4, PFDN5, PGAM1, PGAM5, PGK1, PGM1, PGM2, PHB1, PHB2, PHGDH, PHPT1, PINX1, PIP, PIR, PISD, PJA1, PKP1, PKP2, PKP4, PLCH1, PLEC, PLIN2, PLIN3, PLOD1, PLOD3, PMPCB, PMVK, PNO1, PNPT1, POF1B, POGK, POGZ, POLDIP3, POLR1C, POLR1F, PPIA, PPIB, PPID, PPIF, PPIH, PPM1A, PPM1G, PPME1, PPP1CA, PPP1CB, PPP1R12A, PPP1R3A, PPP2R1A, PPP4C, PPP5C, PPP6R1, PPP6R2, PPP6R3, PPT1, PQBP1, PRAME, PRC1, PRDX1, PRDX2, PRDX3, PRDX4, PRDX5, PRDX6, PRKDC, PRKRA, PRMT1, PRPF19, PRPS1, PRSS3, PSMD1, PSMD2, PSMD3, PSMD4, PSMD5, PSMD6, PSMD7, PSMD8, PSME1, PSME2, PSME3, PSPC1, PTBP1, PTCD3, PTH2, PTK2, PTMA, PTPA, PUF60, PUM3, PURB, PUS7, PWP2, PYGB, PYGL, PYM1, QDPR, RAB10, RAB14, RAB1A, RAB1B, RAB21, RAB2A, RAB32, RAB34, RAB38, RAB3B, RAB3D, RAB5C, RAB6B, RAB7A, RAB8A, RAB8B, RAB9A, RAC1, RACK1, RAI14, RALA, RALY, RAN, RAP1B, RAP2B, RBBP4, RBBP7, RBM10, RBM12, RBM14, RBM15, RBM26, RBM27, RBM28, RBM3, RBM39, RBM4, RBM8A, RBMS1, RBMX, RBP2, RBPMS, RBX1, RCC1, RCC2, RCN1, RDH11, RDH13, RENBP, RFC3, RFC4, RGPD3, RGS11, RGS5, RHOB, RHOC, RHOG, RHOT1, RHOT2, RIC8A, RNPS1, RO60, ROCK1, RPA1, RPAP3, RPF2, RPL14, RPN1, RPN2, RRAS, RRAS2, RRBP1, RRP1, RRP12, RTCB, RTL5, RTN4, RTRAF, RUFY1, SAE1, SAFB, SAMM50, SAR1B, SARNP, SART3, SBNO2, SBSN, SCFD1, SCG3, SCPEP1, SCRIB, SCRN1, SCYL3, SDHA, SDHB, SEC13, SEC62, SEPTIN7, SEPTIN9, SET, SF3A1, SF3A3, SF3B1, SF3B2, SF3B3, SF3B4, SF3B6, SFPQ, SFXN1, SFXN3, SGCD, SGTA, SKP1, SLC25A10, SLIRP, SLK, SMC1A, SMC2, SMC3, SMG1, SND1, SNF8, SNRPA, SNRPD1, SNRPD2, SNRPD3, SNX1, SNX2, SNX21, SNX27, SNX3, SNX9, SOX10, SP100, SP3, SPAG1, SPART, SPCS3, SPECC1L, SPG7, SPTBN1, SQOR, SRBD1, SRCAP, SRP14, SRP54, SRP68, SRP72, SRPRA, SRPRB, SRRM1, SRRT, SRSF1, SRSF2, SRSF3, SRSF5, SRSF6, SRSF7, SRSF9, SSBP1, SSRP1, STAM, STAT1, STAT3, STIM1, STIP1, STK3, STK40, STMN1, STMN2, STOM, STRAP, STT3A, STT3B, STUB1, STX7, SUMF2, SUMO1, SUN2, SUPV3L1, SYK, SYNC, SYNM, SYPL1, TAB2, TACO1, TAOK3, TBCA, TBCD, TBL2, TBL3, TBR1, TCEA1, TES, TEX2, TFAM, TFRC, TGM1, TGM3, THEM6, TIA1, TIGAR, TIMM13, TIMM21, TIMM44, TIMM50, TIPRL, TJP2, TKT, TLN1, TMED2, TMED7, TMED9, TMLHE, TMOD3, TNPO1, TOMM22, TOMM40, TOP1, TOP2A, TOP2B, TPBG, TPD52L2, TPM3, TPM4, TPP1, TPR, TPT1, TRA2A, TRAP1, TRIM28, TRIM4, TRIP4, TRIP6, TRMT1, TRPC6, TSFM, TSN, TSNAX, TTC4, TUFM, TUT4, TWF1, TWF2, TXNL1, TXNRD1, TYRP1, U2AF2, U2SURP, UBA1, UBA3, UBA6, UBE2I, UBE2M, UBE2N, UBE2O, UBFD1, UBR2, UBR7, UBTF, UBXN1, UBXN4, UBXN7, UCHL1, UCHL3, UCHL5, UCK2, UGDH, UPF1, UQCR10, UQCRB, UQCRC1, UQCRC2, USO1, UTP25, UTS2, VAMP3, VAPA, VAPB, VASP, VAT1, VBP1, VCL, VDAC1, VDAC2, VDAC3, VPS25, VPS29, VPS35, VPS45, VRK1, WDFY1, WDR1, WDR11, WDR12, WDR18, WDR3, WDR36, WDR43, WDR45, WDR5, WDR77, WDR91, WFS1, XPO1, XPO5, XPO7, XPOT, XRCC1, XRCC5, XRCC6, XRN1, XRN2, ZACN, ZFHX4, ZFR, ZG16B, ZPR1, ZYX
Column: 41388_2023_2887_MOESM10_ESM.xlsx-ALL_MEL290CONTROL_PRAME_BioID-Protein; 41388_2023_2887_MOESM10_ESM.xlsx-ALL_MEL290CONTROL_PRAME_BioID-Protein_2

Paper: PMC10873199
